Paper: PMC3392516
Gene lists read by software from the paper's tables and supplementary files (Rummagene). Names were converted to human gene symbols, whatever the organism studied; row order is not kept.

Column: v1.xml-Table_2-Gene
Genes (25): C1QB CFI C5 C6 C1S CFP CFHR3 CFHR4 C1R CFHR1 CFB C8A C9 C8G C1QC SERPING1 CFH C1QBP C8B C2 CFHR2 C7 C1QA C3 CFHR5

Column: v1.xml-Table_3-Gene
Genes (12): EFEMP1 ELN LOXL1 COL8A1 C1QTNF5 ARMS2 ROBO1 COL10A1 HMCN1 SELP TIMP3 FBLN5

Column: v1.xml-Table_4-Gene
Genes (7): RORA ADIPOR1 LRP5 LRP6 LIPC CETP ABCA1

Column: v1.xml-Table_5-Gene
Genes (11): MYRIP IGF1R TNFRSF10A CACNG3 B3GLCT COL15A1 DDR1 TGFBR1 IER3 RAD51B ADAMTS9
